Paper: PMC12333339
Source: Rummagene, which extracts columns of genes from supplementary tables. Genes are given as human symbols even where the study used another organism, and not in the table's order.

Column: jf5c01195.nxml-1-TAS2R
Genes (10): TAS2R16 TAS2R43 TAS2R14 TAS2R1 TAS2R46 INSIG1 TAS2R8 TAS2R39 TAS2R4 TAS2R20
